Paper: PMC3728595 (part 2 of 4)
Gene lists read by software from the paper's tables and supplementary files (Rummagene). Names were converted to human gene symbols, whatever the organism studied; row order is not kept.

Column: srep02327-s1.pdf-16-N4BP2
Caption: Supplementary InformationSupplementary Information
Genes (77): SNRNP70 DRG2 ARHGAP45 AP5M1 AURKAIP1 PLEKHM2 FASTKD4 DUS3L ESF1 NCEH1 ZZZ3 MRE11 NDUFS7 RIOK2 ST3GAL2 TMEM184B WNT10A SRFBP1 INSIG2 REXO1 ERGIC2 DCAF17 PLAA ZFPL1 DPP9 RNF187 LLGL1 TMCO1 BAHD1 CRIP2 SACM1L LINGO3 ERLIN1 SLC25A39 HNRNPUL2 SCFD1 ABTB1 FNIP1 SREBF1 ORC3 CPEB4 IMP4 ARF5 SCAF11 MUS81 PRDX4 HEXD PWWP2B RPS6KA3 EXOSC5 CAND1 ARFGEF1 DHRS13 IFITM2 MRPL1 HAGHL CKAP4 HDAC9 SYNPO FCSK ZNF92 POLM PPDPF SAMSN1 SLC25A24 LRP10 DNAJB11 HSP90B1 ICAM2 FAAP100 FES EIF4EBP1 ABCA2 LYSMD3 NFKB2 CNEP1R1 N4BP2L2

Column: srep02327-s1.pdf-16-EZH2
Caption: Supplementary InformationSupplementary Information
Genes (70): BYSL CHPF RRBP1 BMF HDLBP HSCB ACADS TYMS NLRC5 ERP27 SFXN1 PCNP ANLN CPVL SIRAL2 LRRC59 REL TBC1D16 SLFN13 BROX C8orf76 GYG1 NRIP1 TARDBP MRPL34 ZNF256 SEL1L SMIM7 POLG2 LGALS1 XRN1 CHCHD3 TYROBP ISG20 APOBR ELL2 ZKSCAN8 GON4L TNFRSF8 WWC1 ANKMY1 DUSP16 EID2 TRMT5 EAPP MTG1 P4HA1 JADE2 POGLUT1 POMP PYGL CEMIP2 SRRM2 HIF1A SEC24D DNAH11 CEMIP PRCP RICTOR CTH HDHD3 APP CD1C SUGP2 MYO1D CARMIL3 TANC2 ANKRD36 ZNF621 SIRPB1

Column: srep02327-s1.pdf-17-POU2F2
Caption: Supplementary InformationSupplementary Information
Genes (75): FOXJ2 CIITA PRDM4 VCP EIF2S2 GNAS DLAT FAHD2A KCNG1 RSAD1 CYBB ANK1 MAU2 SARM1 PAPOLG SLC38A5 NCOA3 TSPAN33 USP38 PDIA3 MAP4K2 CLCN7 GOLGB1 SERPINB9 TRAF3IP2 PLOD1 TRIM65 SPINT1 CARNS1 CLTC IFI35 PPM1F CRTC2 CNTRL SRRM1 ZNF335 SLC41A2 INTS14 SFMBT1 SIDT2 RERE GRB2 PSTPIP1 AKAP19 PCF11 CLPTM1L TMEM258 POLR1E LBH CR1 UBTF MBTPS1 ARHGEF1 SNX1 RAB37 ZNF786 GBA1 ZSCAN18 KDELR2 XPOT KLHL2 GPR132 MPC1 SYTL3 LCK HTT PAPSS1 POU2AF1 MMP11 ATP2A2 CRAMP1 TMEM184B KMT2E CCNL2 PWWP2B

Column: srep02327-s1.pdf-17-TRAPPC2L
Caption: Supplementary InformationSupplementary Information
Genes (76): NDUFA9 CDKN3 RASA1 ZSCAN18 PDIA3 GALK2 PLEKHG1 ADAM10 SNX4 TNFRSF10B SYT1 APOBEC3C LRRC8A B3GNT9 YIF1A FTSJ1 TMED1 MTHFD2 KDM4C PTBP2 ELOF1 TIMM13 PSMB6 LYSMD2 RAD52 ZNF717 SPCS2 COX5B PSMD9 AAK1 MRPS15 MRPS7 LITAF ALDH18A1 GUK1 SEC31A TMEM39A GLRX PRDX1 WARS1 NME1 CTNNAL1 RIPOR1 MRPL3 RPS19BP1 CCDC50 ZNF195 PTGR3 HNRNPDL ZNF516 ZNF12 KIAA2013 CEP135 SLC35F6 CCDC124 SPTY2D1 ADPGK ZNF117 DNAJC7 GLB1 PARP15 TP73 RAB40B ATG16L1 LSM3 ARCN1 ENTPD7 FUCA2 MESD PRDX3 GOLPH3 ARHGAP9 CNTRL ZNF318 ERO1A EEFSEC

Column: srep02327-s1.pdf-17-LDOC1
Caption: Supplementary InformationSupplementary Information
Genes (74): JADE2 KDM6B CEMIP2 ARL1 PLEKHA1 LTA4H ZNF215 SMAP2 EDF1 NAPA SRSF9 BCL11A ZNF585B ZNF592 ZBTB18 FOXP1 ENTR1 GLUL SLC6A9 METTL21A LRRC8D LIMD2 CCND3 RNF44 ALG14 R3HCC1 SDF2L1 WDR19 SEC31A KLF12 MESD CCDC47 ZNF337 SDCBP NAGLU TMOD2 YIF1A ATP6V0B COPB1 LYSMD3 RPL36AL ADM2 COL19A1 TM9SF1 PIP4K2B CADPS2 PRDM4 MSN ZSCAN18 RHBDD3 SPTSSA APOBEC3G OFD1 GCNT1 EIF4G1 SCIMP DSE NAB1 DCP1A SUMF2 IRAK1 ZNF25 CLTC TBC1D23 EIF4A2 TXLNG SHC1 LSM14B DTX4 RECK ETFDH ASS1 HIP1 PIK3IP1

Column: srep02327-s1.pdf-17-CTDP1
Caption: Supplementary InformationSupplementary Information
Genes (75): WDR36 SYT17 SPNS1 AKAP9 IDH3G CABIN1 REPIN1 ZBTB1 MIER2 RNF149 FANCM TOR2A RIMOC1 TOR1AIP2 SDF4 ZNF644 TBL1XR1 UNC13D JUP SS18 ZNF800 C1orf35 ITGB2 ATF6B LIME1 ZHX1 JMJD8 TMUB1 CAMK2D ZMIZ2 CERS4 CCR2 GRK2 IPO8 HSPB1 DNLZ EPS15 ZBTB41 PAFAH1B2 IGF1 BHLHE41 ZNF628 RPS14 SIPA1 SLC25A32 VKORC1L1 ACAP1 THOC2 SNX8 DNAJC4 HDHD2 C8orf82 E4F1 MTAP SLC38A2 PHF20L1 SGSH MVP CXXC5 CPSF1 ELOF1 BICRA PPP1R12A TAB1 RAD50 LARGE2 MNDA MCRIP1 MAP4K2 KMO EHMT2 GET3 APBA3 TXNDC11 PNPLA2

Column: srep02327-s1.pdf-17-APOO
Caption: Supplementary InformationSupplementary Information
Genes (73): TNFSF12 CINP CHI3L2 MAN1A1 AHNAK ATF7IP RPS27L CHST2 RXYLT1 SEC61B SLC61A1 ARL10 IFRD2 ZNF329 LMNB2 RPUSD2 SNTA1 MMP25 DCPS TARBP1 ARNT PCNT DENND6B ESS2 SPRYD7 ZXDC LRRK1 RNF144A UAP1 DDT COQ10B AKAP13 IRAG1 TNIK SLC1A4 DAG1 HILPDA PPP2R3C SUPT3H FOS ZBED6 RPF1 ABCC2 CCNT1 KCTD9 TRIM3 SLC7A5 UHRF1 ACAD10 RASGRP1 AGO3 ZNF2 CRELD2 RNF19B GMPR2 LYPLA1 MTHFD2 BCL2A1 CIT ARHGAP33 MCOLN2 AQP3 NFATC3 EP300 DHX29 CD4 DNAJC5B ALG10B DHX15 NEK2 SBDS ITFG1 SEC61A1

Column: srep02327-s1.pdf-18-KDM2B
Caption: Supplementary InformationSupplementary Information
Genes (73): RUFY1 PIK3AP1 SPG11 ELMO1 TXNDC5 CR2 UFC1 UBAP2 HHEX SORBS3 UBALD2 ABCB4 NEK2 COPS2 SMOX CXorf38 PLEC ZNF768 PLEKHO1 SLC35B1 JUP TRAPPC2 TBP RINL TBC1D22A ERP44 EMC7 ARGLU1 PSMB1 MCUR1 FCGRT CYP51A1 FUT8 ERP29 DCK GIT2 SLC17A9 B4GALT4 LPCAT4 FOXJ3 STAT5B ACSS1 TSLIG1 CROCC STIM2 IFNAR1 TMBIM1 FGD3 MAP2K6 LHFPL2 AGA PIK3CG IGLL1 LARGE2 PDIA6 ZC3H12B EPAS1 SURF4 CCDC88B PSMC2 PKD1 NAT10 YARS1 HSF4 STAP1 ZMPSTE24 RGCC CCDC93 LYN CDK13 KTI12 LDB1 SRA1

Column: srep02327-s1.pdf-18-ZMAT1
Caption: Supplementary InformationSupplementary Information
Genes (75): PRP4K PSTPIP1 CITED2 MPHOSPH8 C5orf24 EIF3I CBR1 GINS1 R3HCC1 PTTG1 AVEN FSIP2 CCDC17 ZNF440 CTSD REL SCAF4 MYADM CRTC2 SLCO5A1 PAQR8 RHOB STX7 SFT2D2 LY86 MIF NFKBID DCAF10 BCL2 CELF1 NDUFA1 EMC10 COX6B1 PDXK CSRP1 CDC14B CHD7 ECH1 SLF2 SFSWAP LAMTOR2 RUFY1 DTX3 CHML ARK2N DENND6B RAPGEF2 ZNF395 HNRNPH1 NUP160 TTC12 MCAT MRPS16 TMEM64 KRTCAP2 INTS6L NAA25 AFF3 MIEF1 ZBTB18 COPS2 PSME1 EARS2 ELOVL5 SLAMF1 ATP5MC1 LRRK2 IFNAR1 PTPRG GCA CDKN2C SPTSSA USPL1 SLC35B2 NETO2

Column: srep02327-s1.pdf-18-HLA-_DOB
Caption: Supplementary InformationSupplementary Information
Genes (73): PDS5A TMED3 FCHO2 SSBP2 MCF2L ARHGEF6 CCR7 HIVEP1 USP18 RAB3D SPCS2 POLDIP2 RPLP0 SPIN1 FCRL2 KAT6A CBX7 FMNL3 RHBDD1 LPGAT1 ZNF608 MARF1 RIPOR1 TBC1D1 RUSF1 SLC39A11 TMEM198 ALG1 FAM53B NDUFV2 BIRC3 ITM2B ANAPC16 MMP11 ESD SLC6A16 MPG CLINT1 TBC1D5 MBTPS2 RBM14 SELENOT DBNL TRABD C1GALT1C1 IFT57 TIMM17A CAST LAPTM5 SLC44A2 SAV1 PPARD SRP19 LRRFIP1 PARP16 PTBP3 MPLKIP ZFP36L1 SDCCAG8 PITHD1 PABPC1L HP1BP3 CCNDBP1 NR2C2 CDK2AP2 ZNHIT6 PRMT2 ATG12 CUTA ZMAT1 CNTNAP2 SLC3A2 ATP2A2

Column: srep02327-s1.pdf-18-AGPAT2
Caption: Supplementary InformationSupplementary Information
Genes (76): SELENON TMEM134 UFL1 LRWD1 POLRMT BCAS4 SMAD2 FEM1C SF3B4 FBXO28 TPCN1 MED15 ARMC10 MANEA PDIA4 CEBPZ MAP3K10 PRP4K OGFR TTC7A SLC30A7 WDR81 USP25 NDUFAF3 CCDC39 TRMT2A DIPK1A IDUA RHBDD1 CAPS PARP11 WDTC1 BCL3 CCR7 DNAJB14 ASPSCR1 MAD2L2 DOCK11 COMT FBXL15 BTBD2 TBC1D10C ATG4B ZNF512 COPS8 GNPDA2 RITA1 CAPNS1 ZNF146 SLC30A6 ZNF865 ZNF208 FAM107B LTBP4 SIGIRR CCM2 RNMT TELO2 ITPKB APPL1 ZBTB33 TRIM4 ABHD13 EBF1 MBLAC2 TBC1D23 ZDHHC24 ZNF100 HTATSF1 SGPP1 PDIA5 ARHGAP4 RMND5B APAF1 GYPC FCGBP

Column: srep02327-s1.pdf-18-MAP3K4
Caption: Supplementary InformationSupplementary Information
Genes (70): FAM234B NETO2 CTPS1 FBN1 CST3 NSMCE3 CD84 HECTD4 ZNF286A CADM1 ATP5F1A TUT4 HSPA5 SPCS1 FASTKD3 LMAN1 TTC24 ANG TXNDC15 ZMIZ2 SLC26A2 LDAF1 KIF27 CDCA8 PSMC1 PIM2 BOLA1 PRDM10 QPCTL ARHGEF39 SERPINA1 CCL28 MLF2 ELK4 LILRA1 ELP2 NAV1 STARD5 SORT1 ANKAR HYCC1 PRPSAP2 MKI67 LMNA ZNF420 MXI1 MBD5 STIMATE APTX HAAO CPLANE2 SLC44A1 CHST7 MANF NMRK1 STT3A TVP23A URI1 ZFP28 COL19A1 ATXN1 BUB1B GPAM NKAPD1 LIMA1 P2RX7 ERLIN1 MKS1 TMEM177 PEAK1

Column: srep02327-s1.pdf-19-ARF6
Caption: Supplementary InformationSupplementary Information
Genes (75): TARBP1 SLC38A10 PLCB2 PPP2CA KEAP1 ZFYVE27 ZFP36L1 PRMT2IP SNX29 ABLIM1 TNFRSF13C MRPS31 RAB6A LZTFL1 PSMB2 CYTH3 TMEM50A PPP1R3B UBAC2 GGT7 ITPKB ARL13B ANKRD10 PABPC1L ABHD15 BHLHA15 ACOX1 AAK1 FBXO44 LILRB4 RABAC1 CBFA2T3 GRINA PRDX5 SPOCK2 TMED7 TMEM108 TPP1 EIF2AK3 BCL2L1 ZNF600 TXN TRAF5 ERGIC2 ENDOD1 CDCA7L PRKCI ADM ME2 PSMA5 ZNF160 MANBA MPEG1 CRTAP EXOSC1 HNRNPDL NISCH CTSD RRM2B H1-2 NDUFS2 DENND3 GMEB2 COX19 DENND4B CPEB4 PPIF PRADC1 VAV2 MIDEAS ZNF738 MAPRE2 TMC8 MORC3 RPL13

Column: srep02327-s1.pdf-19-ZNF767
Caption: Supplementary InformationSupplementary Information
Genes (76): SMURF2 ECI1 FOXRED1 ERGIC1 ZMPSTE24 ZNF83 PLEKHA1 LUC7L3 MRPS2 TIMM8B MEF2A MRPL40 DPP3 DDX1 ZNF76 RIMKLB ARHGAP18 RPS27L SNAP47 C12orf75 RIC3 MTMR4 AGPAT3 RNF146 TTC39C SCN3A SLC29A3 LRATD2 ZWINT IQGAP2 PSAT1 POP7 CHD1L ITGB1 RALY RAB5IF ARID3B ZNF485 SRRD LRRC37A2 BAK1 PRMT1 DNAJA4 BACH2 TRAF1 ERAP2 MORC4 USF3 ZNF548 EXOSC1 DTX1 E2F8 HHEX FCGBP BLMH ZNF302 PSMB3 NDUFB10 SEC23A FAM111A MRPL12 PRR11 TAF1C KIF13B RGS16 NIBAN3 PSMB1 CCR6 MYL6B C2CD3 RBM5 PRRC2C DELE1 CREBRF KCTD17 IER3IP1

Column: srep02327-s1.pdf-19-SORL1
Caption: Supplementary InformationSupplementary Information
Genes (75): DHDDS SNX2 USP12 CYP51A1 ANG SPINT2 EIF5B PSME1 ACADVL SH3BP2 ZNF664 ZNF91 ST8SIA4 GOLGA5 TXNDC5 ATP5F1A COX7A2 HPRT1 MAPK6 LPCAT4 NUS1 GOLIM4 SAR1B WEE1 B3GNT9 RAB5IF SCNN1B ATF2 ZNF75A BLCAP KCTD2 BCL7A HNRNPDL MRPS33 SIRT1 SNX22 MANBA PIK3C2B UBE2R2 ALOX5AP PLEKHG1 RRP7A PLEKHF2 CIPC RFC1 FOXRED1 PSMB1 CNR2 SLC25A30 ABCB6 ITFG2 GALNT14 VARS1 TMT1A S1PR2 MTDH MARCKSL1 SLC12A4 ZBTB44 PARP11 MNT SPRED1 PSPH MYO15B MCEE CYTH3 CALM1 CTH TANC1 NR3C2 DAD1 LMO7 TSPAN33 CDC42SE1 ENDOD1

Column: srep02327-s1.pdf-19-GTPBP10
Caption: Supplementary InformationSupplementary Information
Genes (74): ZNF777 C11orf21 UBE4A PLA2G6 HMGA1 CHCHD5 ACBD5 CSNK1G2 PYCR1 HNRNPA3 USP45 ZNF687 ZMAT3 CTSZ COX5B SLC10A3 TOR1AIP1 FAM193B MOB3B LYRM7 CLIC4 GXYLT1 SSR1 WDFY1 C16orf86 CCSER1 ZNF136 TLE2 PPIP5K2 FMR1 PVRIG SRP54 IFNAR1 PDCD4 NEK7 EEIG2 PPP6R1 MAN1A1 EXOC6 CCDC88B CDK18 CCSAP NUP58 TLNRD1 MBNL2 ABCD1 ANGEL2 RRBP1 SDHD C1GALT1 ICOSLG ZMYM2 TMEM65 SLC2A5 CACNA2D2 STXBP2 LENG9 MATR3 KLF16 ISG20 JMJD1C SIRT6 TFEC RFX7 GADD45GIP1 TXNDC5 MIX23 MAN1A2 NR1D2 OPA1 ANK2 MACC1 CDIPT KLHL24

Column: srep02327-s1.pdf-19-NDUFA4
Caption: Supplementary InformationSupplementary Information
Genes (70): BRCA2 SLC25A33 PHF19 SMAD7 TSHR GBP4 OGA NLRP1 COA7 ZNF711 SDF2L1 GPRC5D MON1A RASSF4 POLR2G PAIP2B RNF145 IBA57 RPE LRIG2 FNDC3B RIC3 CACNA2D2 NUP107 GNGT2 GCFC2 CBLB WFS1 BAZ2B SESN1 GPRIN3 NKTR NME6 B4GALT3 HK3 UBL7 SACK1D KRCC1 BIRC5 KCTD7 HYLS1 PNPLA7 DUSP5 CNP ITGA3 C21orf58 SLC41A2 ITIH4 SPCS2 BST2 S100A11 PDIA6 TUBA1B DICER1 BCL7C RNF139 MTCP1 SPAG16 PHYHD1 VPREB3 IAH1 ZBTB43 XKRX NR3C2 KCNC4 ZNF678 ZDHHC2 FOSB MYOF GLDC

Column: srep02327-s1.pdf-20-EXOC2
Caption: Supplementary InformationSupplementary Information
Genes (74): GANAB SWAP70 ARHGEF7 RPL39 ZBTB4 TOP1 SH2B1 PPP6R1 ARL5A CLN6 LYSMD2 SLC15A3 LSM1 P4HB YWHAE SH2D3C YWHAG SLC38A12 HBS1L TNRC18 SMAD3 COLGALT1 CDC14B TNFRSF1B BCL9L DLD DENND11 KCNA2 CHPF R3HDM2 UQCRH RC3H1 CXCL16 ZNF266 ANKFY1 TSLIG3A HVCN1 TUT7 ANXA5 CSNK1D NADK2 APBB1 ZNF215 VPREB3 TMUB2 SGSM2 SYNGR2 TTC24 SEMA4B TNIP2 BMAL2 DHODH PPDPF RELB TMEM203 TNFRSF10B PPP1R13B ZNF274 WDTC1 DAB2IP CDKN2D CD19 TTC9 CYTH1 COX6A1 FAM193A MRPS14 KLHL3 SIPA1L3 CBL ZNF83 ATP5MK ARAP1 MYL6B

Column: srep02327-s1.pdf-20-PCF11
Caption: Supplementary InformationSupplementary Information
Genes (74): TYMS COX8A COA3 ASB1 EIF3J GSPT1 TROAP MRPS33 TMED7 KCNIP2 AP1S3 CCSER1 FCHSD2 POLDIP2 AURKAIP1 COL9A2 PSMA4 NKIRAS2 PSMD1 SIX5 TCERG1 UTP25 ADAM23 PLXNA3 BEND4 POLM PRKAG1 ZNF154 SLC10A7 RPL36AL ATF4 PAN3 TRPC1 MAP7D1 PDE7A ANKFY1 CRYZL1 LGALS9 ENDOD1 TXNL4A FH SELENON ZNF783 IKBKB NDUFA6 MYBL2 SLC2A5 MRPS22 WASF1 PNISR FAM177A1 PRMT5 DYNC1LI2 GPKOW PITPNM1 TIMM17A ZNF33B YARS1 BCAP31 PINK1 PCMTD2 ZFP62 PAX5 ANAPC11 CLPB TPGS2 DYNLL1 ZC3H12A UQCRC2 TRMT61B ARRDC2 MRPL53 OSBP2 ETFB

Column: srep02327-s1.pdf-20-C17orf79
Caption: Supplementary InformationSupplementary Information
Genes (77): ADPRM GRK3 GNB5 IRF7 CGGBP1 WDR41 TCN2 PSMB4 CD84 MYO1F IKZF1 CHAC2 CNTRL CHAC1 GLDC RASGRP2 ZSCAN29 HCST ERP29 USP25 PRRC1 PBX2 QSOX2 ANAPC5 TSHR C1orf162 LAMP3 PLEKHA2 UFL1 KMO NDST2 TPD52 RRAGB RASSF6 CR1 HSD17B8 TFG GOLGB1 ELOB RWDD2A OSBPL11 ASB1 TCL1A BRD3OS SLC16A6 HMBS JTB DNASE2 ZNF675 C22orf23 PCID2 SORBS3 GMPS CFAP418 ZCCHC2 CENPK CPEB4 SNX30 SLC7A1 PRDM2 CD19 RAB31 RAB11FIP4 SAMD9L HCLS1 TSLIG3A SCYL1 RAB34 ZSCAN25 WSB1 ZNF160 ITPKB SDR42E1 TIA1 LDLR DOP1B RAB3IP

Column: srep02327-s1.pdf-20-RHOG
Caption: Supplementary InformationSupplementary Information
Genes (77): ZNHIT6 C6orf62 IFT88 TBC1D32 CEP70 ZNF444 PPIB GUF1 ZNF175 GDAP1 CACUL1 SUCO CCNT2 TKT IFNGR1 RIN3 SDAD1 ZNF512B STAM2 PHF6 H1-10 SCARB2 ZC3H3 EFHD2 ARHGEF17 SBNO2 CNFN CDC40 CHURC1 CCT6B SPI1 DGKE MAP4K5 MED13 FER RANBP3 MIB2 MIGA1 SHARPIN SNAPC1 TRAPPC14 HMGN2 CHPF PIN1 FCHO1 PIP5K1C ZNF524 UQCC3 ZNF282 RAPGEF1 MAN2B1 TMEM64 CPED1 TYW3 ZNF273 MINK1 ZNF23 MAST2 NUDT3 SNRPB HERC4 SLC71A1 CNOT7 MOSPD2 NAA35 ARHGEF18 ATP13A2 ETFB KLHDC4 FBRS NADSYN1 SSR4 RNF146 UBR1 ATP2A2 ARL6IP1 SELENOS

Column: srep02327-s1.pdf-20-CFLAR
Caption: Supplementary InformationSupplementary Information
Genes (68): GABBR1 MTR PSMB1 LILRA2 TPI1 VDR DMXL1 TRIM33 WDR62 LDHA MGAT4A PPP1R15A AIF1 CCNB1 SEC11C COX16 POLI ESCO2 SEC24A RPL22 UBE2M MMRN1 SH3RF1 ATF5 ZNF516 COX6C KIF18B PASK TTC32 UTP25 MLEC TRIM56 TMEM182 CLTB PRDX4 IKBIP COL24A1 RCN1 PLEKHA4 SEPSECS ANKRD36B C10orf105 CEACAM21 MRPS25 LILRA3 ZIK1 C17orf58 GAS6 LRRC25 GPX7 ADGRE2 ZKSCAN1 CFP TROAP ARHGAP12 MXRA8 RALGAPA1 PGP CR1 NFAT5 ZNF529 HYOU1 OTUD6B CLSPN ERP44 INO80D MFHAS1 HEATR1

Column: srep02327-s1.pdf-21-MSTO1
Caption: Supplementary InformationSupplementary Information
Genes (75): LTA4H CACFD1 MYADM DDX60L MCC MZF1 GABBR1 PTPN6 RASD1 CEBPZ TRAPPC10 SERINC3 VDAC1 PCMTD2 MADD EPOP MANF ARHGAP18 SLC25A38 TAF15 PIP4K2B GOSR2 FBRS SEC11A SMARCC2 ZNF354B OST4 GARRE1 RUNX3 SERTAD2 SEC24C TMEM208 TMEM175 MAP3K4 QTRT2 CHCHD2 EIF3J CCDC47 PRDX2 HDAC5 CDC42SE1 SP110 EIF2AK4 ALOX5 EIF2S1 MEGF6 ZNF646 APPL1 IL6ST XPC FADS3 RPS6KA1 ILF2 YKT6 MAGI3 NES TBC1D10A BEX4 ATF6 LTAP1 JRKL SLC25A23 PLIN2 POFUT2 NGRN TIMM23 TLE5 MAPK6 CAMK2G RNF11 FOCAD WDR45 SINHCAF SGPL1 NFKB2

Column: srep02327-s1.pdf-21-GABBR1
Caption: Supplementary InformationSupplementary Information
Genes (73): UNC13B JAK3 PHLPP1 SNF8 SLC35C1 IL2RA TST GSTZ1 CIAO2B POLR2F ATP5IF1 DAP MPST TRAK1 DECR1 CCDC117 SHCBP1 ZCCHC7 IGLL1 JSRP1 DENND4B WASHC2C FDX1 SEC11A SLC7A1 CCR10 SAMD4A NDUFA2 UCHL5 RGCC PGGHG TMEM126A MPG MRPL51 TAF4 YIPF6 BBS9 RSRP1 TMED8 SPC25 KEAP1 PLAGL1 MTMR9 CHAF1B FAM120C NTMT1 GOT1 PPP1CA PIKFYVE BET1L TAGLN GRK3 AEBP1 MSL3 CD83 POU2F2 HERC4 SRSF9 ST7 SMAD4 ZNF260 AASS ATP5F1C MARCKSL1 ZBED5 FICD GLIPR1 C6orf136 GGA1 TMEM179B ZNF391 TRMT13 BAG1

Column: srep02327-s1.pdf-21-NDUFA1
Caption: Supplementary InformationSupplementary Information
Genes (73): ABCB9 TK2 TNFRSF11A DENND5A SACS COX6B1 PSME2 ZP3 KEAP1 PPFIBP2 ZBTB24 DFFB KIFAP3 MRPL28 ZNF493 NDUFB8 GLT8D1 ENTPD4 TRMT13 XRRA1 TREML2 MSL1 UBE3B BAG1 IRF4 FDPS TRIO RPS6KB2 HVCN1 POLR1F CERCAM MTX1 TMEM165 JUP CHRNB1 CYBB RPS19BP1 GDF11 CNPY2 NFATC3 SLC30A6 CCDC69 COMMD3 SEC24C BLVRA CHMP2A MED13L SLC35A5 GPRASP1 TRPV3 SLC35A2 ABCB8 ANKRD28 JAZF1 TIMM23 CD5 NDUFV3 ATXN2L FCRL1 CLEC17A LOXL2 UQCRC1 SCAF4 GGT7 STAT6 CHML CHMP7 BCAP29 IBTK MPP7 MACF1 ATXN7 EFEMP2

Column: srep02327-s1.pdf-21-ENDOD1
Caption: Supplementary InformationSupplementary Information
Genes (74): MAPK3 GGPS1 ZNF480 KYNU UNK KPNA3 POLK MRPS31 SAR1A LRRC56 CDAN1 ATM COG5 SMC3 RASGRP3 TRAPPC6A ZNF493 SBF1 CRTC1 APPBP2 NDUFA13 FGD3 LSR GLS NAA16 ROCK1 ZBTB18 RBM47 SPOCK2 DESI2 CALU FBXL3 RELA TMEM87B IL6ST RPP30 EEA1 PSMA5 PKN2 SLC25A29 GTF2A2 APBB1 SREBF2 PLCH2 TMEM259 NUDT1 TIMM17A KLHL28 DRC4 FAM117B ELK1 UAP1 SLC25A36 KCTD13 MEGF9 SMIM29 INTS15 RASAL3 ABI1 GSTP1 TMT1A FBXL12 PKD1 MCL1 UBE2J1 KTN1 TMEM250 OGFRL1 COQ8B ETFRF1 TRAF1 GTF3C3 TCIRG1 FRA10AC1

Column: srep02327-s1.pdf-21-CCNF
Caption: Supplementary InformationSupplementary Information
Genes (50): TRAPPC6B NDUFAF6 FKBP11 DYNLT3 CAPRIN2 CLOCK NLRX1 FSCN1 LENG8 ACBD5 ATF7IP2 MON1B ANGPTL6 TPR DCUN1D3 FANCC SLC25A51 ZFAND4 TMEM141 MAMDC4 NSD3 PREB TSPYL1 PRR7 CCND2 SCML4 EGR1 TFR2 PRKAA1 RASGEF1A SNAPC3 ZXDB MAGEF1 HTT HIVEP3 AHNAK2 PFKFB2 SLC27A5 TACC3 VSIG1 ABHD3 DNAJB11 TPST2 PDCD7 GLCCI1 EEA1 ANKRD37 POMK TLR8 TRIM24

Column: srep02327-s1.pdf-22-C12orf11
Caption: Supplementary InformationSupplementary Information
Genes (75): ITGA8 PLAGL1 SNRK PSMD8 CEACAM1 PWP2 PMS1 AXIN2 PITPNM2 CYB561A3 CEP164 RNASET2 TP53I11 CNNM4 AKR1A1 PIK3CD YIPF5 ARSB CRADD PRKAA1 RPAIN PBRM1 ARID4A PAPOLA ZNF275 ZNF84 ALG9 MS4A1 TNFRSF13B MBP GRK3 GMPPB ZDHHC6 RABEP1 CMIP ZNF12 LFNG MRPL14 HSD17B12 KLF11 ABRAXAS1 LTBP4 MYO1F SLC16A1 ZNF333 STMN3 NOTCH2 KBTBD11 MTMR10 CUTA PGM3 FNTA RPS27 RASSF2 FAM53B TMEM39A NR2C2 GPHN DPP3 MAN2B1 SPPL2A DNAJC7 FICD MFF RIPOR2 SFSWAP SLC39A8 AKR1B1 NOD1 UGGT2 AEBP1 GIT1 STX7 CKAP2 SFXN4

Column: srep02327-s1.pdf-22-MAPRE1
Caption: Supplementary InformationSupplementary Information
Genes (73): ALKBH7 ZNF506 ZNF558 TEX10 ALOX5 MRPL20 PHKA2 FCRL2 PRDM15 PDE8A ZCCHC18 EPB41L4A ABCA1 CDC25A DSTN FBXL8 GYG1 ALG9 MAGED2 GTF2A1 ZNF208 RGL2 MKLN1 NDUFB7 APOBEC3F ZNF589 PBX3 SPATA6 TUBG1 ZSWIM7 SLC3A2 CD37 SLC25A11 IFI35 RUFY2 PLXNA1 HMBS BUB1 YIPF2 ZNF189 JADE2 EMC4 MARF1 HACE1 NEURL4 MAP2K6 NADK2 FAM169A ITPR1 UBA7 FHIP2B CEP126 UBE2C MCEE SMPD3 TRIO CDCA7L MRE11 MANBA KIF3A MYH3 SCP2 RNPC3 ZBTB24 SIVA1 SLC2A4RG TMEM70 PTK2 PAAF1 HEXIM2 PRDM2 MTFP1 LCN10

Column: srep02327-s1.pdf-22-DCK
Caption: Supplementary InformationSupplementary Information
Genes (71): ATF6 NDUFB7 CHL1 PLCB2 TFEB NUP160 IL7 DRAM2 MGLL DNM2 STAT1 HSD17B10 PATZ1 EID2B CLIC4 SAR1A KIF13B PGRMC2 CD200 MAP4K3 BEX4 POU2F2 ARHGEF7 RASAL2 EPHB4 ZNF790 WDFY4 NEIL1 PEAK1 MORF4L2 CDC42BPB AASS MRPS25 MX1 ZNF865 D2HGDH RNASEH2B ST6GAL1 EMB NABP1 ABHD13 TMEM71 LRRC27 YIF1B TRPV2 SLC4A7 FDX1 COX5A DUSP18 SGCB HSF4 P2RX1 ZNF200 CANX OPTN PUM1 ZNF845 NAA25 LY86 ARHGEF1 IRAK3 PHPT1 ISOC2 SSH2 IER3IP1 ARL16 AKR1A1 IRS2 PSMA6 MSH2 SERF2

Column: srep02327-s1.pdf-22-BRF1
Caption: Supplementary InformationSupplementary Information
Genes (72): ZC3H7B PARP10 NRIP1 TTYH3 CLIP1 MED16 HAPSTR1 ROMO1 GATAD2A LRRC47 DHX58 ATXN1 MRTFA ARHGAP39 ATN1 PCED1A SPTY2D1 ARB2A POC5 SLC25A23 MBD6 EEIG1 QPCTL MPI C11orf24 FAM149B1 KPNA4 CCNYL1 ZRANB2 TRIB1 CEP295 ESCO1 ZNF267 MRPS10 SLC68A1 TMEM175 RFNG DENND5B PRR12 SCAND1 R3HCC1 TBL3 ATP6V0E2 POLD1 TTC14 RBAK VPS35 XRCC1 PIGT STX10 OSBPL8 SCAI POLR2A GNAI3 NUP205 ATAD1 PUDP KDELR2 TOP1 MROH1 ORC2 DECR2 LIN54 FKBP11 SYTL1 MRPL39 ARAP2 TRDMT1 DDOST RXYLT1 BLVRB MAD1L1

Column: srep02327-s1.pdf-23-LOC283070
Caption: Supplementary InformationSupplementary Information
Genes (74): CENPE NOL7 RASGRP2 IKZF1 LAIR1 MAP3K8 NET1 MEPCE SDF2L1 NR3C2 OPTN MDC1 SUMF2 TCL1B BCOR SEPSECS FOXO3 TBX6 OSER1 PLOD3 CFAP418 SLC2A5 SLC66A2 LYL1 AP2B1 MTDH IDUA TFEB IRF2BP2 MAGED1 MTCH1 SRSF9 RBM5 N4BP3 ANXA2 LDHB TMEM184C PIEZO2 FXN ZNF354A SIN3A PPP1R3E SLC30A6 SLC18B1 NDUFAF1 TFRC DCUN1D4 CUL4A MAP3K3 SATB1 TOR3A TCF7 PDK1 SFMBT2 LARP4 KBTBD2 JAK1 ADI1 GNAZ ATG16L2 GLB1L FCRLA ATXN7L3B CD47 SWI5 PATL1 PTPRK SCIN C1orf162 TRMT10B MKNK2 LOC728743 SURF6 TIMM44

Column: srep02327-s1.pdf-23-UGGT2
Caption: Supplementary InformationSupplementary Information
Genes (73): ASF1B ZNF100 ARL1 HIVEP3 IL6R QRSL1 GFM2 UGDH CYP2U1 RAN PDXP TRIM23 ZNF274 ATAD2B PHGDH BTLA RNASEL ZNFX1 SCML4 STRAP RASGRP3 ZNF397 PRKAG2 RASGRP2 SIN3B DDX17 ADA ZNF512 TMEM220 TPI1 RERE LDHB AP2M1 FARS2 ELOC MTX1 KCNAB3 PAN2 COMMD4 ALG14 CHD2 KRIT1 TAF1A RFXANK NBPF9 CBFA2T2 BTNL9 FAN1 MPDU1 CCDC191 CCDC47 MBNL3 CLDND1 CEP95 UBAP1 IFIT5 FCRLA CAPRIN2 PHF21A GIPR NDUFC1 SLC30A5 ICOSLG SGO2 HGSNAT ZC3H12D NDUFS5 TARS1 SH3YL1 COPS9 WDR11 YIPF5 IFI44

Column: srep02327-s1.pdf-23-GNS
Caption: Supplementary InformationSupplementary Information
Genes (74): SETBP1 LY96 RASGRF1 SFI1 LARP4 NRBP1 ZMYND8 MAP2K6 MMADHC NAP1L1 LRCH4 GMDS ALG13 ASPHD2 MAGEH1 ARPC5L ARAP2 DHPS NMT2 PDXDC1 CAMK2G MRPL23 ACOX1 ZNF83 SMAGP USP35 ZNF181 CIITA PCMTD2 EPHB6 C5 COMMD4 EEF1AKMT3 NFIC ZNF140 SGSM2 YTHDC1 NUP153 ZNF548 ANKH CROCC GPAA1 TCFL5 EML3 AQP3 SPG11 TMOD3 ARHGAP22 FLOT2 INTS13 VDAC1 GIGYF2 IL6R FAM111B LTB ZHX3 TNFRSF13B ANKRD39 PIGK RARA HERC3 ARFIP2 LCP1 FCRLA TAPT1 BTBD9 WASHC4 SWAP70 COL24A1 TAF12 ZNF292 POGK FGD3 TYMP

Column: srep02327-s1.pdf-23-OTUD6B
Caption: Supplementary InformationSupplementary Information
Genes (76): AKR7A2 PALS1 ALKBH8 SUN2 PSME2 IRF3 FADS3 CLMB DTX3L CALML4 ARL8B CRYZL1 MAP3K11 INTS7 DDX50 AP1B1 ADORA2A PPP6R2 FBRSL1 MRPL30 OXR1 KRIT1 ZNF43 TRAM1 USP37 ACP2 TBC1D17 NCLN FLNA NETO2 AKT2 FBXW7 FRMD8 PUS7L PRDX5 ABHD17A LMF2 SERINC1 MTMR9 INPP5E IL7 PPM1K CCNC CHERP EML2 TKFC AKNA RFXANK CELSR2 MRPL23 CACNB2 DMTF1 GSDMD CRELD2 PPP1R14A USP49 ATP2A3 SMARCAD1 PMS1 GOLPH3 NOC4L STARD10 ZNF581 S100PBP MEGF6 NFE2L2 ABHD11 DEF8 CSNK1G3 DOCK10 NUCKS1 PRKCI TLR10 MICU2 GPALPP1 ZBTB7A

Column: srep02327-s1.pdf-24-C18orf25
Caption: Supplementary InformationSupplementary Information
Genes (75): MBD6 GMNN CSK ZBTB26 SPTY2D1 H6PD SLC25A37 UQCRB ZBTB44 GAB3 CCDC69 DYRK1A KLF16 KLHL14 LPAR5 TRAF3IP3 BAZ1A ECPAS PALD1 USP37 ACAP1 LAPTM5 ANKRD44 CBX1 CREB3 STK38 CALR CREBBP ZNF337 SP100 TUG1 SYAP1 MICALL1 TBL1X SLC25A45 STIM1 EARS2 PELI2 CCDC191 PRDX3 EML3 NOP10 ATP5MC3 KIF21B ALG3 ZNF566 NUCB1 CCDC117 NETO2 LRCH4 EXT1 WSB1 PEX2 PPFIBP2 PLD2 ZMYM3 TBL2 FCHO1 PGK1 CCDC137 DYNLL1 BSG USP39 BCL6 SLC52A2 SPINT2 CXCR5 TMEM150A ZBTB22 USP20 H2AZ2 PARP14 ZNF618 PGRMC2 TIGD7

Column: srep02327-s1.pdf-24-GALNT6
Caption: Supplementary InformationSupplementary Information
Genes (73): VRK1 MASP2 ASPHD2 ZNF821 C1orf122 QTRT2 PYM1 MBTD1 SMC6 POC1A MBD4 CEP97 ATP1B3 PSMD7 SERPINB9 SLC29A2 KIF4A ZNF418 GPX7 TARDBP TLR1 CAPN3 PRMT2IP HMGB3 ZNF814 CCT7 POLR1E TAF12 STK17A ST8SIA4 HJURP AP5S1 CLMN CINP POLQ LILRB4 CABLES1 RASGEF1B ZNF862 SLBP NR2C2 SLCO4A1 RABEP2 SLC1A5 COPS3 DCTN3 PSMD12 SLC18B1 DOP1B COLGALT1 SEC31B PI4K2B DTX3L DIS3L2 HERC3 BMAL2 ALG1 MTRR UBL5 MX2 PIGV MRPL36 MTMR10 GPALPP1 TARBP1 GGT7 CLCN6 SLC5A6 ERN1 ATP10D ISOC1 TSPAN33 CUTA

Column: srep02327-s1.pdf-24-TSPYL2
Caption: Supplementary InformationSupplementary Information
Genes (73): MEF2C TP73 FOXK1 CIRBP AZI2 ZNF43 PIK3CD ZNF737 DECR1 ZNF407 NDUFAF1 CCNT2 SYPL1 WDR18 PILRB SERTAD2 HIP1R G6PC3 TRMT2B CCDC117 CD1D STK24 ZNF860 NR1D2 CD74 ATP7A MOB1B CD320 PROCA1 USP37 PXK HPS3 MORC3 SCYL3 BHLHE41 ZFX IGFBP4 IFNAR2 ITPK1 ABR MFSD6 CIAO2B CASP7 OAS3 MCUR1 NOD1 CPLANE1 TARS3 CHD1 CISD2 PLA2G6 CRLS1 FGD1 DENND6A TASOR PAX5 TFR2 REL HIPK3 SLC17A9 NISCH ACER2 TUBA1A BCKDHA DUSP5 PSMD9 CEP295 KIAA0930 ATP5F1C ZDHHC16 MRPL55 ZNF431 HOMER3

Column: srep02327-s1.pdf-24-ABCA5
Caption: Supplementary InformationSupplementary Information
Genes (74): ZFP2 EML5 DENND1C SNX2 TP53I13 ZNF431 UBQLN1 BARD1 SPAG9 ZNF652 BTAF1 SCAMP4 CEP162 NARS1 SRSF10 CPNE5 CRTC2 GBP1 CCDC106 FERRY3 EDRF1 MOSPD3 HSD17B10 ZNF708 KLF2 SLC9A1 LAMTOR4 XPO1 XPOT NCOA3 RPN1 TSPAN32 SRSF9 GPD2 MRPL41 CAB39 TUBA4A SCAF1 TAGAP TMEM129 PDCD10 ARHGEF1 PPA2 AMDHD2 IFT80 STYX BAG5 GTF2F2 QSER1 LHPP MAML3 SNX6 GTF3C6 RABEP2 ALG12 HLTF NUP37 ZNF615 PRRC2A PTK2B NCKAP5L TBC1D31 DPH7 HSPA5 MCCC1 SEMA4B MYO1D HYCC2 ZBTB11 HDAC7 CLCN4 MYNN SPSB3 OSBPL3

Column: srep02327-s1.pdf-25-SPIB
Caption: Supplementary InformationSupplementary Information
Genes (73): ANKIB1 ITPR1 LGALS1 CAPN2 LAT2 RABEP2 SLC10A7 STK26 PI4KA DYRK2 NDUFS5 MIEF1 EIF3A CHAC2 EFHD2 EIF4G1 ZNF711 S1PR2 ELF2 CBFA2T2 ARAP2 PSMA2 CCDC14 ENTPD4 CCDC88A MTMR4 ABHD3 KLF2 DENND2C MIER1 DVL2 RHOQ CELSR1 ZNF264 NADSYN1 GSAP NUDT16 TLN1 COPS6 DENND2D CNOT8 ST3GAL1 ZFAND5 PRKCSH MGA ESF1 PSMA3 USPL1 OSM CCDC90B PTK2 SMIM15 MOGS DDX60 CRTC1 ZNF268 NUP153 KANSL1 NCR3 ITGA4 MAGEH1 MGAT1 MMP17 HEXD TNFSF12 BST2 ZNF226 DECR1 REXO1 PRR11 EZH1 ARSD RAPGEF1

Column: srep02327-s1.pdf-25-KRT18
Caption: Supplementary InformationSupplementary Information
Genes (75): TTC39C INPP5A POLI IDI1 SF3B5 NAV1 MS4A1 TBXA2R GPR160 GPLD1 COMMD6 APP TMED1 DIPK1B ETAA1 STK38 JADE1 NCBP3 YARS1 BUD23 ARMCX2 BEND4 TNFSF4 FAM89B ABHD12 TSPAN3 STMN3 EMC2 NHERF1 FCHSD2 TST INSR MYBL1 SMOX ARID4B ABCB1 TRAPPC2 P3H1 LAMP2 ZNF516 LGMN TGFBR2 MSL3 OTUD3 GSAP ARL11 MYOM1 VNN2 SLC25A24 TCF7 JMY TAP1 UTP18 FKBP14 ZCCHC18 MTR PCDH9 TUG1 DIMT1 MAP2 MRPL51 PPARA YBX3 COX6C EIF2AK2 ZC3H12D PAPSS1 PREX1 P2RY10 PSMC3 ANKRD11 COX18 BEX5 CCDC191 ZNF555

Column: srep02327-s1.pdf-25-IPO7
Caption: Supplementary InformationSupplementary Information
Genes (77): ATG9B SPOPL SLC44A1 TGFBR1 UNC119 RBCK1 ERO1B HGS BLOC1S4 FAR1 RELCH CHTF18 EMC10 PEX13 ZFTRAF1 UBA3 IDE SIPA1L3 LIN7C SAAL1 TNIP2 ARFGAP3 WAPL ZSCAN18 DDX54 ANKRD44 SOS2 SACK1G CXXC1 INTS2 DNPEP MICOS10 ZNF784 ZYX RABL6 C5orf22 TBX6 SH3TC1 VAC14 OSTC ENGASE LZTS2 SUB1 PHF3 TRAF7 TLN1 CD164 UTP11 RB1 C19orf25 EXOC5 NEDD1 TM9SF3 CLDND1 MIER1 INTS1 GET4 ZNF507 HIP1R BLZF1 PURB MGRN1 PLXNA1 WDR48 ALDH16A1 ORAI3 FAM3A MBNL3 MRPL50 FGD6 SEC61A1 MCOLN1 TXLNG GPR137 FBXL6 DOT1L PTPRJ

Column: srep02327-s1.pdf-26-ASAP1
Caption: Supplementary InformationSupplementary Information
Genes (73): SCAMP2 IFNAR2 ANKRD11 GLMP RAP1A CHTOP KCNH8 MLH3 EFCAB13 FOXP4 EMC4 GTF2B JUND FGD2 ADARB1 MGLL LIME1 BANK1 ZNF100 TP53BP2 B2M ERH ZNF211 ETV6 APAF1 ZNF776 DDX55 SERF2 ATG12 IGFLR1 MED13L SUCLG1 MSL3 ZNF793 DEXI MRPS15 AFF3 TSTD1 TAF1 ETS1 HEMK1 IKBKG TRMT2B TEKTIP1 RBBP8 DNAJB2 FYCO1 PPM1M RBX1 B3GNT9 ATP6V0B UCHL3 NR1D1 ASB16 ZMAT1 TBCD CHST12 FCHSD1 EPB41L2 GMDS UHRF2 FUCA2 ICOSLG MTHFR TAGAP PLEKHF2 ETF1 ERC1 FCRL3 MAPRE1 ZNF692 SIGLEC10 DCTN2

Column: srep02327-s1.pdf-26-SLC35B2
Caption: Supplementary InformationSupplementary Information
Genes (76): GNB4 RNF130 SESN3 SLC9A7 CYB5A PPCDC MTHFD1L GPR15 GPD2 TRIP6 RIMKLB TXLNB HMGXB3 ZNF559 ARHGAP45 NQO1 TTC24 WWC3 CHST7 ZNF502 PLEK SNF8 MIDEAS FAM177B ADCK2 ITPR1 PLEKHH3 RPL26L1 SLC38A9 STRIP1 HCK KATNAL1 GABBR1 NBEA TAF9 TAF13 SYTL2 IL12RB2 ATAD2B APBB2 SEMA4B PVRIG GPM6B SLC25A53 PRCP SLC2A13 TNFRSF13C YPEL1 CLCN6 GSTP1 DLGAP4 HTR3A SAXO6 NME4 PRXL2A ATN1 CARNS1 ALG8 UGCG ZNF708 LCOR LINGO3 ANXA4 RDX ZNRD2 MRPS26 ADAM28 CTSO SESN1 CDHR3 ATP6V0E2 ZNF429 GSTZ1 INTS15 ABCC5 ATP5MF

Column: srep02327-s1.pdf-26-MCOLN2
Caption: Supplementary InformationSupplementary Information
Genes (77): REST GDPD5 PRKAR1A ARAP1 JMY HNRNPH1 ITPA DYNC1I2 HCFC1 SMG6 IL1RAP ORMDL3 P4HB UHMK1 DDX60 IQCE MICAL1 SASS6 NUDT16L1 TRIOBP SLC29A2 ZNF668 CLN5 RFC1 PI4K2B KDM6B GLRX2 UBXN11 ECI1 UBR2 ZNF513 GPS2 ZNF362 PGM3 ATAD3B INF2 GPATCH11 KMT5B MRPL49 DIMT1 ZNF598 GAMT TMEM160 ZNF84 ATP2C1 LARP4 PCYOX1 COMMD2 GMIP GPRIN1 GPA33 NR2C1 LUC7L3 DOHH PITPNB ANP32E RAB11FIP2 PSMA3 TMED2 SH2D3A PRMT7 DBP STAT1 CCDC124 L1CAM SLC39A13 LRRC45 SARS2 FLYWCH1 SMG1 ELOB ZSWIM8 ASNSD1 BAIAP3 POLD3 BLTP3A POLL
